Paper: PMC3964310 (part 2 of 3)
Gene lists read by software from the paper's tables and supplementary files (Rummagene). Names were converted to human gene symbols, whatever the organism studied; row order is not kept.

Column: msb201326-s3.xlsx-HDAC1-10-GENE_SYMBOL
Caption: Supplementary Table 3
Genes (2286): A2M, A2ML1, AAAS, AAMP, AAR2, AARS1, AARS2, AARSD1, AASDHPPT, AATF, ABCB10, ABCE1, ABCF1, ABCF2, ABCF3, ABHD10, ABHD14B, ABLIM1, ABRACL, ACAA2, ACACA, ACADSB, ACADVL, ACAT1, ACAT2, ACBD3, ACLY, ACO1, ACO2, ACOT13, ACOT2, ACOT7, ACP1, ACSF3, ACSL3, ACSL4, ACTA1, ACTB, ACTBL2, ACTN1, ACTN4, ACTR1A, ACTR2, ACTR3, ADA, ADD1, ADRM1, ADSL, ADSS2, AFG2A, AFG3L2, AGK, AGPAT5, AGPS, AHCTF1, AHCY, AHCYL1, AHNAK, AHSA1, AIMP1, AIMP2, AK2, AKAP8, AKAP9, AKNA, AKR1A1, AKR1B1, AKR7A2, AKTIP, ALB, ALDH16A1, ALDH18A1, ALDH1B1, ALDH4A1, ALDH6A1, ALDH9A1, ALDOA, ALDOC, ALG10, ALG3, ALKBH5, ALOX12B, ALOXE3, ALYREF, AMPD2, ANAPC1, ANAPC2, ANAPC4, ANKHD1, ANKMY2, ANKRD28, ANP32A, ANP32B, ANP32E, ANXA1, ANXA11, ANXA2, ANXA4, ANXA5, ANXA6, ANXA7, AP1B1, AP1G1, AP1G2, AP1M1, AP2A1, AP2A2, AP2B1, AP2M1, AP3B1, AP3D1, AP3M1, AP3S1, APBB1IP, APEH, APEX1, API5, APMAP, APOA1, APOB, APOBEC3C, APOD, APOE, APRT, ARAF, ARCN1, ARF3, ARF4, ARF5, ARF6, ARFGAP1, ARG1, ARHGAP1, ARHGAP15, ARHGAP19, ARHGAP30, ARHGAP4, ARHGAP45, ARHGDIA, ARHGDIB, ARHGEF1, ARID2, ARL6IP4, ARL8A, ARMC2, ARMC6, ARPC1A, ARPC1B, ARPC2, ARPC3, ARPC4, ARPC5, ASAH1, ASF1A, ASF1B, ASNS, ASPRV1, ASS1, ATAD1, ATAD2, ATAD2B, ATAD3A, ATAD3B, ATG3, ATG4B, ATIC, ATL3, ATP13A1, ATP1A1, ATP1A3, ATP1B3, ATP2A2, ATP2A3, ATP2B4, ATP5F1A, ATP5F1B, ATP5F1C, ATP5F1D, ATP5ME, ATP5MF, ATP5MG, ATP5MJ, ATP5MK, ATP5PB, ATP5PD, ATP5PO, ATP6V0D1, ATP6V1A, ATP6V1B2, ATP6V1F, ATP6V1H, ATXN10, ATXN2L, AURKB, AZGP1, BABAM2, BAG4, BAG5, BAG6, BAHD1, BANF1, BAZ1B, BCAT1, BCKDHB, BCLAF1, BDH2, BEX4, BID, BLMH, BLVRA, BOLA2, BOP1, BPIFA1, BPNT1, BRI3BP, BRIX1, BST2, BTN1A1, BUB3, BUD23, BUD31, BYSL, BZW1, BZW2, C1QBP, C1orf167, C1orf21, C1orf35, C2CD5, C3, C4A, C5, C5orf24, C6, C7, C8A, C8B, C8orf33, C9orf40, CAB39, CACYBP, CALM1, CALML3, CALML5, CALR, CAMK2G, CAND1, CANX, CAP1, CAPN1, CAPNS1, CAPNS2, CAPRIN1, CAPZA1, CAPZA2, CAPZB, CARHSP1, CARM1, CARMIL2, CARS1, CASP14, CAT, CATSPERE, CBFB, CBL, CBX1, CBX3, CBX4, CBX5, CBX8, CCAR1, CCDC127, CCDC47, CCDC59, CCDC61, CCNA2, CCNK, CCNT1, CCNY, CCNYL1, CCP110, CCS, CCSAP, CD3D, CD3E, CD4, CD44, CD59, CDC16, CDC40, CDC42, CDC45, CDC5L, CDC73, CDCA5, CDIPT, CDK1, CDK11B, CDK5RAP2, CDK5RAP3, CDK6, CDSN, CEBPB, CEBPZ, CELF2, CENPB, CENPL, CENPV, CEP120, CEP128, CEP135, CEP170, CEP192, CEP250, CEP350, CETN2, CFL1, CHAF1B, CHAMP1, CHCHD6, CHERP, CHMP4B, CHMP7, CHORDC1, CHTF18, CHTOP, CIAPIN1, CIP2A, CISD1, CISD2, CKAP2, CKAP5, CLIC1, CLINT1, CLK3, CLN6, CLNS1A, CLPB, CLPTM1L, CLPX, CLTA, CLTC, CMAS, CMPK1, CMSS1, CNBP, CNDP2, CNN2, CNOT2, CNP, CNTROB, COASY, COL1A1, COL1A2, COL20A1, COLGALT1, COMT, COP1, COPA, COPB2, COPE, COPG1, COPG2, COPS2, COPS4, COPS6, COPS7B, COPZ1, COQ8A, CORO1A, CORO1C, CORO7, COX4I1, COX5A, COX5B, COX6C, COX7A2, COX7B, COXFA4, CPA4, CPEB4, CPNE1, CPOX, CPSF2, CPSF3, CPSF4, CPSF6, CPSF7, CPT1A, CRABP2, CRCT1, CREB1, CREG1, CRKL, CRYZ, CS, CSDE1, CSE1L, CSK, CSNK1A1, CSNK2A2, CSRP1, CST4, CST6, CSTA, CSTB, CSTF1, CSTF3, CTCF, CTNNB1, CTPS1, CTR9, CTSA, CTSB, CTSC, CTSD, CTSV, CUL2, CUL3, CUL4A, CUL4B, CUTA, CUX1, CWC22, CYB5B, CYB5R3, CYBRD1, CYC1, CYCS, CYFIP1, CYFIP2, CYP51A1, CYRIB, DAD1, DAP3, DARS1, DAZAP1, DBN1, DBNL, DBT, DCAF13, DCD, DCK, DCTN1, DCTPP1, DCUN1D5, DCXR, DDB1, DDOST, DDRGK1, DDT, DDX1, DDX10, DDX17, DDX18, DDX21, DDX23, DDX24, DDX27, DDX39A, DDX39B, DDX3X, DDX46, DDX47, DDX5, DDX50, DDX52, DDX54, DDX56, DDX6, DECR1, DEFA1, DEK, DHCR24, DHCR7, DHPS, DHRS2, DHRS7, DHX15, DHX16, DHX30, DHX35, DHX36, DHX40, DHX8, DHX9, DIAPH1, DIMT1, DKC1, DLAT, DLD, DLST, DMTN, DNAAF5, DNAJB4, DNAJC10, DNAJC13, DNAJC7, DNAJC9, DNM1L, DNM2, DNM3, DNMT1, DNPEP, DNPH1, DNTTIP2, DOCK2, DOCK8, DPM1, DPP3, DPY19L1, DPY30, DPYSL2, DRAP1, DRG1, DSC1, DSC2, DSC3, DSG1, DSP, DSTN, DTD1, DTYMK, DUT, DVL2, DYNC1H1, DYNC1LI1, DYNLL1, DYNLL2, DYNLRB2, DYNLT1, EARS2, EBNA1BP2, EBP, ECH1, ECHDC1, ECHS1, ECI2, ECM1, ECPAS, EDC4, EED, EEF1A1, EEF1B2, EEF1D, EEF1E1, EEF1G, EEF2, EEFSEC, EFHD2, EFR3A, EFTUD2, EHD1, EHMT1, EIF1AX, EIF2A, EIF2AK2, EIF2B1, EIF2D, EIF2S1, EIF2S2, EIF2S3, EIF3A, EIF3B, EIF3C, EIF3D, EIF3E, EIF3F, EIF3G, EIF3H, EIF3I, EIF3J, EIF3K, EIF3L, EIF3M, EIF4A1, EIF4A2, EIF4A3, EIF4E, EIF4G1, EIF4G2, EIF4G3, EIF4H, EIF5, EIF5A, EIF5B, ELAC2, ELAVL1, ELMO1, ELOB, ELOC, ELOVL4, ELP1, ELP3, EMG1, ENDOD1, ENO1, ENO2, ENOPH1, EPB41L2, EPPK1, ERAL1, ERAP1, ERBIN, ERCC6L, ERGIC1, ERH, ERO1A, ERP29, ESCO2, ESF1, ESYT1, ETF1, ETFA, ETFB, ETV5, EVL, EWSR1, EXOC4, EXOC7, EXOSC1, EXOSC10, EXOSC2, EXOSC4, EXOSC6, EXOSC8, EXOSC9, EZR, F2, FABP3, FABP5, FADS2, FAF1, FAH, FAM120A, FAM133B, FAM162A, FAM168A, FAM169A, FANCD2, FARS2, FARSA, FARSB, FASN, FASTKD4, FAU, FBL, FBXO7, FCF1, FDPS, FECH, FEN1, FERMT3, FH, FIS1, FKBP1A, FKBP4, FKBP5, FKBP8, FLG, FLG2, FLII, FLNA, FLNB, FLNC, FLOT1, FLOT2, FMNL1, FMR1, FN1, FOXJ3, FOXK1, FRG1, FSCN1, FTH1, FTSJ3, FUBP1, FUBP3, FUS, G3BP1, G3BP2, G6PD, GAK, GALK1, GALNT2, GAMT, GANAB, GAPDH, GAPDHS, GAR1, GART, GATD3, GBE1, GCHFR, GCLM, GDI1, GDI2, GEMIN2, GEMIN7, GET3, GET4, GFM1, GFPT1, GFUS, GGCT, GGH, GHITM, GIMAP1, GIMAP5, GINS1, GINS3, GIT1, GLB1, GLO1, GLOD4, GLRX3, GLS, GLUD1, GLUL, GLYR1, GM2A, GMDS, GMFB, GMFG, GMPPA, GMPR2, GMPS, GNAI2, GNAI3, GNAQ, GNAS, GNB1, GNB2, GNB4, GNG2, GNG5, GNL1, GNL3, GNL3L, GNPAT, GNPDA1, GNPNAT1, GOLGA7, GOLPH3L, GORAB, GORASP2, GOT1, GOT2, GPATCH4, GPHN, GPI, GPS1, GPX4, GRB2, GRHPR, GRK2, GRN, GRPEL1, GRWD1, GSDMA, GSN, GSPT1, GSR, GSS, GSTM3, GSTO1, GSTP1, GTF2I, GTF3C4, GTF3C5, GTPBP4, GTSF1, GYS1, H1-0, H1-4, H1-5, H2AC18, H2AC21, H2AC6, H2AZ1, H2BC13, H3-3A, H3C1, H3C15, H4C1, HABP2, HACD3, HACL2, HADH, HADHA, HADHB, HAL, HARS1, HAT1, HAUS2, HAUS5, HBA1, HBB, HBP1, HBS1L, HCCS, HCFC1, HDHD5, HDLBP, HEATR1, HEXA, HEXB, HGSNAT, HIBADH, HIBCH, HIGD1A, HINT1, HINT2, HK1, HK2, HLTF, HM13, HMCES, HMGA1, HMGB1, HMGB2, HMGB3, HMGCS1, HMGN4, HMOX2, HNRNPA0, HNRNPA1, HNRNPA2B1, HNRNPA3, HNRNPAB, HNRNPC, HNRNPD, HNRNPDL, HNRNPF, HNRNPH1, HNRNPH2, HNRNPH3, HNRNPK, HNRNPL, HNRNPLL, HNRNPM, HNRNPR, HNRNPU, HNRNPUL1, HNRNPUL2, HOOK3, HP1BP3, HPRT1, HPX, HRG, HRNR, HSD17B10, HSD17B4, HSD17B8, HSDL1, HSP90AA1, HSP90AB1, HSP90B1, HSPA14, HSPA1A, HSPA4, HSPA4L, HSPA5, HSPA8, HSPA9, HSPB1, HSPBP1, HSPD1, HSPE1, HSPH1, HYOU1, IAH1, IARS1, IARS2, IDE, IDH1, IDH3A, IDH3B, IFI16, IFITM1, IGF2BP1, IGF2BP2, IGF2BP3, IGF2R, IGLL1, IKZF3, IL36G, ILF2, ILF3, ILKAP, IMMT, IMP3, IMP4, IMPA1, IMPDH1, IMPDH2, INA, INCENP, INPP5D, INTS1, INTS13, INTS14, IPO9, IQGAP1, IQGAP2, IRGQ, ISCA2, ISG15, ISOC1, ISOC2, ISYNA1, ITCH, ITGA6, ITGB2, ITK, ITPA, ITPR1, ITPR2, ITPR3, ITPRID2, IVD, IVL, IVNS1ABP, JADE3, JAGN1, JUP, KARS1, KAT7, KCMF1, KDELR1, KDELR2, KDM3B, KDM5B, KDM6B, KEAP1, KHDRBS1, KHSRP, KIDINS220, KIF11, KIF15, KIF22, KIF23, KIF2A, KIF2C, KIF4A, KIF5B, KIFC1, KLC1, KLK7, KMT2E, KPLCE, KPNA2, KPNB1, KPRP, KRI1, KRR1, KRTAP13-2, KRTCAP2, KTN1, KYAT3, L2HGDH, L3MBTL2, LACRT, LAMP1, LANCL1, LANCL2, LAP3, LARP1, LARP4, LARP7, LARS1, LARS2, LAT, LAT2, LBR, LCK, LCLAT1, LCN1, LCN2, LCP1, LCP2, LDB1, LDHA, LDHB, LDLR, LEPROTL1, LETM1, LGALS1, LGALS7, LGALS9, LGMN, LIG1, LIMA1, LIME1, LKAAEAR1, LMAN1, LMAN2, LMNA, LMNB1, LMNB2, LMO7, LNPEP, LONP1, LPCAT1, LPL, LPO, LPXN, LRBA, LRPPRC, LRRC47, LRRC59, LRRFIP1, LRRFIP2, LSM12, LSM2, LSM3, LSM6, LTA4H, LTF, LUC7L2, LUC7L3, LY6D, LY6G6D, LYAR, LYPLA2, LYZ, LZTS2, M6PR, MACF1, MACROD1, MACROH2A1, MAD2L1, MAGED1, MAGED2, MAGOH, MAGT1, MAK16, MAN2B1, MAP1S, MAP2K2, MAP4K1, MAP4K4, MAP7D1, MAPK1, MAPRE1, MAPRE2, MAT2A, MAT2B, MATR3, MAVS, MAX, MBD1, MBOAT7, MCCC1, MCCC2, MCM2, MCM3, MCM4, MCM5, MCM6, MCM7, MCMBP, MCTS1, MDC1, MDH1, MDH2, MDN1, ME2, MECP2, MED14, MEMO1, MEPCE, METAP1, MFGE8, MGA, MGMT, MIF, MIOS, MLEC, MLF2, MLLT11, MMUT, MORF4L1, MOV10, MPC2, MPG, MPHOSPH10, MPRIP, MPV17, MRC1, MRGBP, MRI1, MRM3, MRPL1, MRPL11, MRPL12, MRPL14, MRPL21, MRPL22, MRPL28, MRPL37, MRPL4, MRPL49, MRPL53, MRPL9, MRPS15, MRPS18A, MRPS18B, MRPS22, MRPS26, MRPS27, MRPS34, MRPS35, MRPS6, MRPS9, MRTO4, MSH2, MSH6, MSI2, MSMO1, MSN, MT-ATP6, MT-CO2, MT2A, MTCH2, MTDH, MTHFD1, MTHFD1L, MTHFD2, MTPN, MTREX, MTX2, MTX3, MYADM, MYBBP1A, MYDGF, MYG1, MYH10, MYH14, MYH9, MYL12B, MYL6, MYO18A, MYO18B, MYO1C, MYO1G, NAA10, NAA15, NAA38, NAA50, NACA, NACC1, NADK2, NAE1, NAGK, NAMPT, NANS, NAP1L1, NAP1L4, NAPA, NASP, NAT10, NAXE, NBAS, NCAPD2, NCAPD3, NCAPG, NCAPG2, NCAPH, NCBP1, NCBP2, NCCRP1, NCK1, NCKAP1L, NCLN, NCOA5, NDC1, NDEL1, NDUFA10, NDUFA13, NDUFA5, NDUFA6, NDUFA9, NDUFAF3, NDUFAF7, NDUFB10, NDUFB4, NDUFB7, NDUFS1, NDUFS2, NDUFS3, NDUFS7, NDUFV1, NEDD1, NEK9, NELFB, NEMF, NFATC2, NFKB1, NFKB2, NFKBIB, NGDN, NGLY1, NHERF1, NHP2, NIFK, NIP7, NIPSNAP1, NIPSNAP2, NIT2, NKAP, NKRF, NKX2-5, NLE1, NME1, NME2, NMT1, NNT, NOC2L, NOC4L, NOL11, NOL6, NOL9, NOLC1, NOM1, NOMO3, NONO, NOP14, NOP16, NOP56, NOP58, NOP9, NOSIP, NPEPPS, NPLOC4, NPM1, NPM3, NR3C1, NRAS, NRDC, NSD2, NSF, NSMCE3, NSUN2, NSUN5, NTMT1, NUCLEOLIN, NUDC, NUDCD1, NUDCD2, NUDT1, NUDT21, NUDT5, NUFIP2, NUMA1, NUP107, NUP133, NUP153, NUP155, NUP160, NUP188, NUP205, NUP210, NUP214, NUP35, NUP37, NUP54, NUP62, NUP85, NUP88, NUSAP1, NUTF2, NXF1, OCIAD2, OGDH, OLA1, OPA1, ORC1, ORC5, OSBP, OSBP2, OSBPL3, OSBPL8, OSGEP, OSTC, OSTF1, OTUB1, OXA1L, OXCT1, OXSM, OXSR1, P3H1, P4HB, PA2G4, PABPC1, PABPC4, PABPN1, PAF1, PAFAH1B1, PAFAH1B2, PAFAH1B3, PAG1, PAICS, PAIP1, PAK1IP1, PAK2, PALM2AKAP2, PAPOLA, PAPSS1, PARK7, PARP1, PAXIP1, PAXX, PBK, PBRM1, PCBP1, PCBP2, PCBP3, PCF11, PCGF6, PCID2, PCK2, PCM1, PCMT1, PCNA, PCNT, PCYOX1, PCYT2, PDCD10, PDCD11, PDCD4, PDCD6, PDCD6IP, PDCL3, PDE12, PDHA1, PDHB, PDHX, PDIA4, PDIA6, PDLIM5, PDS5A, PDS5B, PDXP, PEBP1, PEF1, PELO, PELP1, PEPD, PES1, PFAS, PFDN1, PFDN4, PFKL, PFN1, PFN2, PGAM1, PGAM5, PGD, PGK1, PGK2, PGLS, PGM1, PGM2, PGP, PGPEP1, PGRMC1, PGRMC2, PHB2, PHC2, PHF14, PHF21B, PHF5A, PHF6, PHF8, PHGDH, PHIP, PI4KA, PIGR, PIGS, PIGT, PIN1, PIP, PIP4K2A, PIR, PITPNB, PKLR, PKM, PKN1, PKP1, PKP4, PLCG1, PLD3, PLEC, PLK1, PLOD3, PLP2, PLPBP, PLRG1, PLS1, PLS3, PM20D2, PMM2, PMPCA, PMPCB, PMVK, PNN, PNO1, PNP, POC5, POF1B, POFUT1, POGZ, POLD1, POLDIP2, POLDIP3, POLR1E, POLR2B, POLR2C, POLR2E, POLR2H, POLR2I, POM121C, POMP, PON1, PPA1, PPA2, PPAN, PPAT, PPHLN1, PPIA, PPIB, PPID, PPIF, PPIG, PPIH, PPIL1, PPIP5K2, PPM1A, PPM1G, PPM1H, PPP1CA, PPP1CB, PPP1CC, PPP1R12A, PPP1R35, PPP1R7, PPP2CA, PPP2R1A, PPP2R1B, PPP2R5D, PPP3CA, PPP3R1, PPP6R1, PRAF2, PRDM2, PRDX1, PRDX2, PRDX3, PRDX4, PRDX5, PRDX6, PREP, PRIM2, PRKAG1, PRKAR1A, PRKAR2A, PRKCSH, PRKD2, PRKRA, PRMT1, PRMT5, PRP4K, PRPF19, PRPF3, PRPF31, PRPF4, PRPF40A, PRPF6, PRPF8, PRPS1, PRPS2, PRPSAP1, PRPSAP2, PRR4, PRRC1, PRSS21, PSAPL1, PSAT1, PSMA1, PSMA2, PSMA3, PSMA4, PSMA5, PSMA6, PSMA7, PSMB1, PSMB10, PSMB2, PSMB3, PSMB4, PSMB5, PSMB6, PSMB7, PSMB8, PSMB9, PSMC1, PSMC2, PSMC3, PSMC4, PSMC5, PSMC6, PSMD1, PSMD10, PSMD11, PSMD12, PSMD13, PSMD14, PSMD2, PSMD3, PSMD4, PSMD6, PSMD7, PSMD8, PSMD9, PSME1, PSME2, PSME3, PSMF1, PSMG1, PSMG2, PSPC1, PSPH, PTBP1, PTBP3, PTCD3, PTDSS1, PTER, PTGES3, PTMS, PTPA, PTPMT1, PTPN1, PTPN11, PTPN6, PTPRC, PTRH2, PUM3, PUS1, PUS7, PWP1, PWP2, PWWP2B, PYCR1, PYGB, PYHIN1, QTRT1, RAB10, RAB11A, RAB14, RAB18, RAB1A, RAB1B, RAB21, RAB2A, RAB34, RAB35, RAB5A, RAB5B, RAB5C, RAB6A, RAB7A, RAB8A, RAC1, RACGAP1, RACK1, RAD21, RAD9A, RAE1, RALA, RALY, RAN, RANBP1, RANBP2, RANBP3, RANGAP1, RAP1B, RAP1GDS1, RAP2B, RARS1, RARS2, RAVER1, RBBP5, RBM10, RBM12, RBM12B, RBM15, RBM17, RBM19, RBM22, RBM25, RBM39, RBM4, RBM5, RBM6, RBM8A, RBMX, RBMX2, RCC2, RCL1, RCN1, RDH11, RECQL, REEP6, RELA, REPS1, RER1, REST, RFC1, RFC2, RFC3, RFC4, RFC5, RFT1, RFTN1, RGS19, RHEX, RHOA, RHOG, RHOH, RIF1, RING1, RIOX2, RLF, RNASEH2A, RNASEH2B, RNASEH2C, RNF114, RNF2, RNF31, RNF39, RNF40, RNF5, RNH1, RNMT, RNPEP, RNPS1, RO60, RP2, RP9, RPA1, RPA2, RPA3, RPF2, RPIA, RPL10, RPL10A, RPL11, RPL12, RPL13, RPL13A, RPL14, RPL15, RPL17, RPL18, RPL18A, RPL19, RPL21, RPL22, RPL22L1, RPL23, RPL23A, RPL24, RPL26, RPL27, RPL27A, RPL28, RPL29, RPL3, RPL30, RPL31, RPL32, RPL34, RPL35, RPL35A, RPL36, RPL36A, RPL36AL, RPL37A, RPL38, RPL4, RPL5, RPL6, RPL7, RPL7A, RPL7L1, RPL8, RPL9, RPLP0, RPLP1, RPLP2, RPN1, RPN2, RPP30, RPRD1B, RPS10, RPS11, RPS12, RPS13, RPS14, RPS15, RPS15A, RPS16, RPS17, RPS18, RPS19, RPS2, RPS20, RPS21, RPS23, RPS24, RPS25, RPS26, RPS27, RPS27A, RPS27L, RPS28, RPS29, RPS3, RPS3A, RPS4X, RPS5, RPS6, RPS6KA3, RPS7, RPS8, RPS9, RPSA, RRAGB, RRM1, RRM2, RRP1, RRP12, RRP1B, RRP8, RRP9, RRS1, RSL1D1, RSL24D1, RSRC2, RTCA, RTCB, RTN3, RTN4, RTRAF, RUFY1, RUNX1, RUVBL1, RXRB, RYR3, S100A11, S100A14, S100A7, S100A8, S100A9, S100P, SAAL1, SACM1L, SAE1, SAFB, SAFB2, SAMM50, SAP18, SAR1A, SAR1B, SARS2, SART1, SATB1, SBSN, SCAF4, SCAMP1, SCAMP3, SCCPDH, SCD, SCFD1, SCGB2A1, SCML2, SCN3A, SCO2, SCP2, SCYL2, SDF2L1, SDHA, SDHB, SDR9C7, SEC11A, SEC13, SEC22B, SEC23A, SEC23B, SEC23IP, SEC24C, SEC31A, SEC61A1, SEC61B, SEH1L, SELENOP, SENP1, SENP3, SEPHS1, SEPTIN1, SEPTIN6, SEPTIN7, SEPTIN9, SERBP1, SERPINA12, SERPINB12, SERPINB2, SERPINB3, SERPINB4, SERPINB6, SERPINB7, SERPINB8, SERPINC1, SERPINH1, SET, SETD5, SF1, SF3A2, SF3A3, SF3B1, SF3B2, SF3B3, SF3B4, SF3B5, SF3B6, SFMBT1, SFPQ, SFXN1, SGTA, SH2D1A, SH3BGRL, SH3BGRL3, SH3BP1, SH3GL1, SH3GLB1, SHARPIN, SHKBP1, SHMT1, SHMT2, SIPA1L1, SKIC8, SKP1, SLBP, SLC16A1, SLC1A5, SLC25A1, SLC25A11, SLC25A12, SLC25A17, SLC25A22, SLC25A24, SLC25A3, SLC25A4, SLC25A42, SLC25A5, SLC2A1, SLC2A3, SLC30A7, SLC3A2, SLC4A1AP, SLC7A5, SLIRP, SLTM, SMAP2, SMARCA1, SMARCA2, SMARCA4, SMARCA5, SMARCB1, SMARCC2, SMARCD1, SMARCD2, SMARCE1, SMC2, SMC4, SMCHD1, SMPD3, SMU1, SNAP23, SND1, SNRNP200, SNRNP40, SNRPA, SNRPA1, SNRPB, SNRPB2, SNRPC, SNRPD1, SNRPD2, SNRPD3, SNRPE, SNRPF, SNRPN, SNU13, SNW1, SNX2, SNX27, SNX5, SNX6, SOD1, SOD2, SORD, SOSTDC1, SPAG5, SPATA7, SPCS3, SPDL1, SPICE1, SPN, SPP1, SPRR1A, SPRR1B, SPRR2D, SPRR2F, SPRYD4, SPTAN1, SPTBN1, SPTBN4, SQSTM1, SREK1IP1, SRI, SRM, SRP14, SRP19, SRP54, SRP68, SRP72, SRP9, SRPK1, SRPRA, SRPRB, SRRM1, SRRT, SRSF1, SRSF10, SRSF2, SRSF3, SRSF4, SRSF5, SRSF6, SRSF7, SRSF9, SSB, SSBP1, SSR1, SSR3, SSR4, SSRP1, ST13, ST18, STAG1, STAG3, STAT1, STAT3, STAT5A, STAT5B, STIM1, STIP1, STK26, STK39, STK4, STMN1, STOML2, STRAP, STRBP, STRN, STT3A, STT3B, STXBP2, STXBP3, SUB1, SUCLG1, SUCLG2, SUGP2, SUGT1, SUMF2, SUMO1, SUMO2, SUN2, SUPT16H, SUPT5H, SURF4, SUZ12, SYNCRIP, SYPL1, TACC3, TAF15, TAF2, TAGLN2, TALDO1, TAMM41, TAP1, TAPBP, TARBP2, TARDBP, TARS1, TARS2, TASOR, TASOR2, TBC1D10C, TBC1D2B, TBC1D4, TBC1D5, TBCB, TBCD, TBL2, TBL3, TCEA1, TCF12, TCF20, TECR, TENT2, TERF2, TERF2IP, TES, TEX10, TEX264, TF, TFAM, TFAP4, TFCP2, TFRC, TGM1, TGM3, THADA, THNSL1, THOC2, THOC5, THOC6, THOP1, THRAP3, THUMPD1, TIA1, TIAL1, TIGAR, TIMM13, TIMM23, TIMM44, TIPRL, TKFC, TKT, TLN1, TM9SF4, TMA16, TMED10, TMED2, TMED7, TMED9, TMEM126A, TMEM205, TMEM33, TMOD3, TMX1, TNIP1, TNPO1, TNPO3, TOLLIP, TOMM20, TOMM22, TOMM40, TOMM7, TOP2A, TOP2B, TOR1A, TOR1AIP1, TOX3, TP53, TPI1, TPP2, TPRKB, TPT1, TRA2A, TRA2B, TRAFD1, TRAM1, TRAP1, TRIM21, TRIM24, TRIM25, TRIM28, TRIM37, TRIM68, TRIP12, TRIP13, TRMT1, TRMT10C, TRMT112, TRMT1L, TRMT6, TRRAP, TSFM, TSG101, TSHZ3, TSLIG3A, TSLIG3B, TSN, TSNAX, TSPAN7, TSPYL2, TSSK4, TTC1, TTC19, TTF2, TTK, TTLL12, TUBA1C, TUBA3C, TUBA4A, TUBAL3, TUBB, TUBB2A, TUBB6, TUBG1, TUBGCP2, TUBGCP3, TUFM, TUSC3, TWF2, TXN, TXNDC17, TXNL1, TXNRD1, TYMP, TYMS, U2AF1, U2AF2, U2SURP, UAP1, UBA1, UBA2, UBA3, UBA52, UBA6, UBAP2, UBAP2L, UBASH3B, UBE2D3, UBE2I, UBE2K, UBE2L3, UBE2M, UBE2N, UBE2O, UBE2V1, UBE2V2, UBE3A, UBE4A, UBQLN2, UBQLN3, UBQLN4, UBR4, UBTF, UBXN7, UCHL3, UCHL5, UFL1, UFM1, UGDH, UGP2, UHRF1, UHRF2, UMPS, UNC13D, UNC45A, UPF1, UQCR10, UQCRC1, UQCRC2, USO1, USP14, USP15, USP39, USP5, USP8, UTP11, UTP14A, UTP15, UTP18, UTP20, UTP4, UTP6, VAMP2, VAPA, VAPB, VARS1, VAT1, VAV1, VAV3, VCL, VCP, VDAC1, VDAC2, VDAC3, VIM, VIRMA, VKORC1, VPS26B, VPS29, VPS35, VPS37A, VPS45, VRK1, VTA1, WAPL, WARS1, WDR1, WDR12, WDR18, WDR24, WDR3, WDR33, WDR36, WDR43, WDR48, WDR59, WDR70, WDR74, WDR75, WDR77, WDR82, WNK1, WRAP73, WRNIP1, WTAP, XAB2, XDH, XPNPEP1, XPNPEP3, XPO1, XPO5, XPO6, XPO7, XRCC1, XRCC5, XRCC6, XRN2, YARS1, YARS2, YBX1, YBX2, YBX3, YME1L1, YOD1, YTHDF1, YTHDF2, YTHDF3, YY1, ZAP70, ZBTB39, ZBTB7A, ZC3H14, ZC3H18, ZC3HAV1, ZC3HAV1L, ZC3HC1, ZCCHC17, ZCCHC3, ZDHHC5, ZEB1, ZFR, ZG16B, ZMPSTE24, ZMYM4, ZNF280C, ZNF292, ZNF296, ZNF326, ZNF385D, ZNF512, ZNF638, ZNF639, ZNRD2, ZPR1, ZRANB2, ZW10

Column: msb201326-s3.xlsx-HDAC11-GENE_SYMBOL
Caption: Supplementary Table 3
Genes (1720): A2ML1, AAAS, AARS1, AARS2, AATF, ABCB10, ABCD3, ABCE1, ABCF1, ABRACL, ABT1, ACAA1, ACADM, ACADSB, ACADVL, ACAP1, ACAT1, ACBD3, ACLY, ACO2, ACOT13, ACOT2, ACOT8, ACSL3, ACSL4, ACTB, ACTBL2, ACTC1, ACTL6A, ACTN4, ACTR1A, ACTR3, ADAR, ADD1, ADRM1, AFG2A, AFG3L2, AFTPH, AGK, AHCTF1, AHCY, AHSA1, AIMP1, AIMP2, AIP, AKAP9, AKNA, AKR1A1, AKR1B1, AKR7A2, AKTIP, ALB, ALDH18A1, ALDH2, ALDH6A1, ALDH9A1, ALDOA, ALDOC, ALG1, ALG3, AMBRA1, ANKRD13A, ANKS3, ANP32E, ANXA1, ANXA11, ANXA2, ANXA6, AP1B1, AP2B1, AP3S1, APC, APEX1, APOBEC3A, APOOL, APRT, AQR, ARAF, ARCN1, ARF3, ARF4, ARF5, ARFGAP1, ARFGEF1, ARFGEF2, ARG1, ARHGAP15, ARHGAP30, ARHGAP9, ARHGDIB, ARID1A, ARL6IP4, ARPC1B, ARPC4, ASF1A, ASNS, ASPM, ATAD2B, ATAD3A, ATAD3B, ATIC, ATP1A1, ATP2A2, ATP2B4, ATP4A, ATP5F1A, ATP5F1B, ATP5F1C, ATP5F1D, ATP5MF, ATP5MG, ATP5MK, ATP5PB, ATP5PD, ATP5PO, ATP6V1H, ATRX, ATXN10, ATXN2, AURKB, AZGP1, BAG4, BAG5, BAG6, BANF1, BANP, BCAS2, BCKDHB, BCL11B, BEX4, BIRC5, BLM, BMS1, BOP1, BORA, BRI3BP, BRIX1, BST2, BTAF1, BUB3, BUD13, BUD23, BUD31, BYSL, BZW1, C1QBP, C1orf167, C1orf35, C2CD5, C3, C4A, C5, C7, C8B, CACTIN, CACYBP, CALR, CAND1, CANX, CAP1, CAPN1, CAPNS1, CAPRIN1, CAPZA1, CAPZB, CARHSP1, CARM1, CASP14, CASP3, CAT, CBFB, CBLL1, CBR4, CBX1, CBX3, CBX4, CBX5, CBX8, CCAR1, CCAR2, CCDC59, CCDC61, CCDC86, CCDC93, CCP110, CCT2, CCT5, CCT6A, CCT7, CCT8, CD3E, CD7, CDC20, CDC37, CDC40, CDC42, CDC5L, CDCA5, CDCA7L, CDCA8, CDIPT, CDK1, CDK11B, CDK5RAP2, CDKN2AIP, CENPA, CENPB, CENPC, CENPI, CENPM, CENPV, CEP128, CEP135, CEP170, CEP250, CEP350, CEP78, CEP97, CEPT1, CERT1, CFAP20, CFL1, CGAS, CHAD, CHCHD3, CHCHD4, CHCHD6, CHD4, CHEK1, CHERP, CHI3L2, CHTOP, CIB1, CIZ1, CKAP5, CLIC1, CLINT1, CLP1, CLTA, CLTC, CMAS, CMSS1, CNBP, CNN2, CNNM3, CNOT1, CNOT11, CNOT2, CNOT9, CNP, COG1, COL20A1, COLGALT1, COP1, COPA, COPB1, COPB2, COPG1, COPG2, COPZ1, CORO1A, COX11, COX5A, COX5B, COX6B1, COX7A2, COXFA4, CPNE1, CPSF1, CPSF2, CPSF6, CPSF7, CRNKL1, CS, CSDE1, CSE1L, CSNK2A1, CSNK2B, CSTA, CSTF1, CSTF2, CSTF3, CTBP1, CTCF, CTDSPL2, CTPS1, CUL4B, CWC15, CWC22, CWC25, CYB5B, CYFIP2, CYP51A1, DAP3, DARS1, DAZAP1, DBN1, DCAF13, DCAF7, DCD, DCK, DCTN1, DCUN1D1, DDB1, DDOST, DDX1, DDX10, DDX17, DDX18, DDX19A, DDX21, DDX23, DDX24, DDX39A, DDX39B, DDX3X, DDX41, DDX46, DDX47, DDX5, DDX50, DDX54, DDX56, DDX6, DECR1, DEFA1, DEK, DERL1, DHCR7, DHRS2, DHRS7, DHX15, DHX16, DHX30, DHX36, DHX37, DHX8, DHX9, DIMT1, DIP2A, DLAT, DLD, DLST, DMAC2, DMXL1, DNAJB1, DNAJB12, DNAJB4, DNAJC10, DNAJC13, DNAJC7, DNAJC9, DNM1L, DNMT3A, DOCK2, DOCK8, DPF2, DPM1, DPY30, DPYSL2, DRG1, DSC1, DSG1, DSP, DSTN, DTWD2, DVL2, DYNC1H1, DYNC1I2, DYNC1LI1, DYNLL1, DYNLL2, EARS2, ECH1, ECPAS, EDC4, EED, EEF1A1, EEF1B2, EEF1D, EEF1E1, EEF1G, EEF2, EEFSEC, EFTUD2, EHMT1, EIF1AY, EIF2A, EIF2AK2, EIF2B4, EIF2S1, EIF2S3, EIF3A, EIF3B, EIF3C, EIF3D, EIF3E, EIF3F, EIF3G, EIF3I, EIF3K, EIF3L, EIF4A1, EIF4A2, EIF4A3, EIF4B, EIF4G1, EIF4G2, EIF4G3, EIF4H, EIF5, EIF5A, EIF6, ELAVL1, ELF1, ELL, ELMO1, EMD, EMG1, ENO1, ENO2, ENY2, EPB41L2, EPHB6, EPPK1, EPRS1, ERAL1, ERAP1, ERBIN, ERCC1, ERGIC1, ERH, ERLIN1, ERO1A, ERP44, ESCO2, ESF1, ESS2, ESYT1, ESYT2, ETFA, ETFB, ETS1, ETV6, EWSR1, EXOC1, EXOC3, EXOC4, EXOSC10, EXOSC6, EXOSC8, EXOSC9, EZR, F2, FABP5, FAF1, FAF2, FAM120A, FAM169A, FARSA, FASN, FASTKD4, FASTKD5, FAU, FBL, FBXL12, FBXO45, FBXW11, FCF1, FDFT1, FEN1, FERMT3, FGFR1OP2, FHIP1B, FHIP2A, FIP1L1, FKBP1A, FKBP4, FKBP8, FLG2, FLNA, FLNB, FLNC, FLOT1, FLOT2, FMNL1, FRG1, FSCN1, FTSJ3, FUBP1, FUS, FXR1, FYN, G6PD, GADD45GIP1, GALK1, GANAB, GAPDH, GAR1, GART, GATAD2A, GBF1, GDI2, GEMIN5, GEMIN6, GEMIN7, GET4, GFPT1, GGCT, GHITM, GIMAP1, GLE1, GLRX3, GLS, GLUD1, GMFG, GMPS, GNAI2, GNAI3, GNAS, GNB1, GNB2, GNB4, GNL1, GNL2, GNL3, GOLGA2, GOLGA3, GOPC, GPATCH8, GPI, GPN1, GPS1, GPX4, GRB2, GRWD1, GSDMA, GSN, GSPT1, GSTM3, GSTO1, GSTP1, GTF2E1, GTF2E2, GTF2I, GTPBP4, GYS1, H1-0, H1-4, H1-5, H2AC20, H2AC21, H2AC4, H2AX, H2AZ1, H2BC13, H3-3A, H3C15, H4C1, HACD3, HADH, HADHA, HADHB, HASPIN, HAT1, HAUS1, HAUS2, HAUS3, HAUS4, HAUS5, HAUS6, HAX1, HBA1, HBB, HBS1L, HCFC1, HDAC1, HDGF, HEATR5B, HECTD3, HGH1, HIBADH, HK1, HK2, HM13, HMGA1, HMGB1, HMGCS1, HNRNPA0, HNRNPA1, HNRNPA2B1, HNRNPA3, HNRNPAB, HNRNPC, HNRNPCL1, HNRNPD, HNRNPDL, HNRNPF, HNRNPH1, HNRNPH2, HNRNPH3, HNRNPK, HNRNPL, HNRNPM, HNRNPR, HNRNPU, HNRNPUL1, HNRNPUL2, HOOK3, HP1BP3, HPX, HRG, HRNR, HSD17B10, HSD17B4, HSD17B8, HSDL1, HSDL2, HSP90AA1, HSP90AB1, HSP90B1, HSPA1A, HSPA4, HSPA4L, HSPA5, HSPA8, HSPA9, HSPB1, HSPD1, HSPE1, HSPH1, HTATSF1, HYOU1, IARS1, IARS2, ICE1, IDH2, IDH3A, IFI16, IFITM1, IGLL1, IKZF2, ILF2, ILF3, IMMT, IMP3, IMP4, IMPDH1, IMPDH2, INA, INCENP, ING5, INTS1, INTS3, INTS7, IPO11, IPO4, IPO5, IPO7, IPO8, IPO9, IQGAP1, IQGAP2, ISG15, ISY1, ITGB2, ITPR2, ITPRID2, IVD, JUP, KARS1, KAT7, KCMF1, KDELR2, KDM2A, KDM3B, KDM5B, KEAP1, KHDRBS1, KHNYN, KHSRP, KIDINS220, KIF11, KIF14, KIF15, KIF2A, KIF2C, KIF3A, KIF4A, KIF5B, KIFC1, KLC1, KNL1, KPLCE, KPNA1, KPNA2, KPNA3, KPNA4, KPNA6, KPNB1, KPRP, KRI1, KRR1, KTN1, L2HGDH, LANCL1, LAP3, LARP1, LARP1B, LARS1, LARS2, LAS1L, LASP1, LAT, LBR, LCK, LCP1, LDB2, LDHA, LDHB, LEF1, LEMD2, LEPROTL1, LETM1, LGALS1, LGALS9, LGMN, LIG1, LIN28B, LLGL1, LLPH, LMAN1, LMAN2, LMNA, LMNB1, LMNB2, LNPEP, LONP2, LPCAT1, LPXN, LRBA, LRPPRC, LRRFIP2, LSM12, LSM14B, LSM2, LSM3, LSM6, LUC7L2, LUC7L3, LYZ, MACF1, MACO1, MACROH2A1, MAD2L1, MAGED1, MAGED2, MAGOH, MAGT1, MAK16, MAP7D1, MASTL, MAT2A, MATR3, MBD1, MBD3, MBOAT7, MCCC1, MCM2, MCM3, MCM4, MCM5, MCM6, MCM7, MCMBP, MCPH1, MDC1, MDH1, MDH2, MEX3C, MFAP1, MGMT, MICOS13, MIF, MIOS, MKI67, MLEC, MLLT11, MMS19, MMUT, MOB4, MOGS, MOV10, MPHOSPH10, MRGBP, MRI1, MRPL1, MRPL19, MRPL22, MRPL23, MRPL24, MRPL27, MRPL28, MRPL40, MRPL41, MRPL48, MRPL50, MRPS15, MRPS16, MRPS18B, MRPS22, MRPS25, MRPS27, MRPS28, MRPS31, MRPS5, MRPS9, MRTO4, MSH2, MSI2, MSL1, MSL2, MSN, MT-CO2, MT2A, MTA1, MTA2, MTCH2, MTERF1, MTG2, MTHFD1, MTHFD1L, MTMR3, MTPAP, MTPN, MTREX, MTX2, MTX3, MYB, MYBBP1A, MYH10, MYH14, MYH9, MYL12B, MYL6, MYO18A, MYO18B, MYO19, MYO1G, MYO9B, N4BP2, NAA50, NACA, NACC1, NAMPT, NAP1L1, NAP1L4, NARS1, NASP, NAT10, NCAPD2, NCAPD3, NCAPG, NCAPG2, NCAPH, NCAPH2, NCBP1, NCBP2, NCCRP1, NCOA5, NCOR1, NDC1, NDUFA12, NDUFA5, NDUFAB1, NDUFAF4, NDUFS3, NDUFV1, NF1, NFATC2, NFKB1, NGDN, NHP2, NIFK, NIP7, NIPSNAP1, NIPSNAP2, NKRF, NLE1, NME7, NNT, NOC2L, NOC3L, NOC4L, NOL10, NOL11, NOL6, NOL7, NOLC1, NOM1, NONO, NOP14, NOP16, NOP53, NOP58, NOP9, NOSIP, NPM1, NR2C2, NR3C1, NRGN, NSA2, NSD2, NSF, NSMCE3, NSUN2, NSUN5, NUBP2, NUCLEOLIN, NUDC, NUDCD1, NUDCD2, NUDT1, NUDT19, NUDT21, NUFIP2, NUMA1, NUP107, NUP155, NUP160, NUP188, NUP205, NUP210, NUP214, NUP35, NUP37, NUP42, NUP43, NUP54, NUP62, NUP88, NXF1, NXT2, OCIAD2, OGDH, OLA1, OPA1, OSBPL3, OSBPL8, OSBPL9, OTULIN, OXA1L, OXCT1, OXSR1, P3H1, P4HA1, P4HB, PA2G4, PAAF1, PABPC1, PABPC4, PABPN1, PAFAH1B3, PAG1, PAICS, PAK2, PAPSS1, PARN, PARP1, PARP2, PAXIP1, PCBP1, PCBP2, PCBP3, PCF11, PCID2, PCM1, PCMT1, PCNA, PDCD6IP, PDHA1, PDHB, PDIA3, PDIA4, PDIA6, PDK3, PDS5A, PELO, PELP1, PEX1, PFAS, PFDN2, PFDN5, PFKL, PFKP, PFN1, PFN2, PGAM1, PGAM5, PGK1, PGM1, PHB1, PHB2, PHF5A, PHF6, PHGDH, PIGT, PIP, PIP4K2A, PJA1, PJA2, PKM, PKP1, PLEC, PLK1, PLOD1, PLOD3, PLPBP, PLRG1, PLS3, PM20D2, PMPCA, PMPCB, PMVK, PNISR, PNO1, PNPT1, POC5, POF1B, POGZ, POLD1, POLDIP3, POLR2C, POLR2E, POLR2G, POLR2H, POLR2I, POLR2J, POM121C, PPA1, PPA2, PPHLN1, PPIA, PPIB, PPIG, PPIH, PPIL1, PPIL2, PPIL3, PPIP5K2, PPM1G, PPP1CA, PPP1CB, PPP1CC, PPP1R7, PPP2CB, PPP2R1A, PPP2R1B, PPP2R2A, PPP4R3B, PPP5C, PPP6C, PRAF2, PRC1, PRDX1, PRDX2, PRDX4, PRDX5, PRDX6, PRIM1, PRKACA, PRKAG1, PRKAR1A, PRKAR2A, PRKCSH, PRKRA, PRMT1, PRMT5, PRP4K, PRPF19, PRPF3, PRPF31, PRPF38A, PRPF4, PRPF40A, PRPF8, PRPS1, PRRC2C, PSAT1, PSIP1, PSMA1, PSMA3, PSMA4, PSMA5, PSMA7, PSMB1, PSMB2, PSMB3, PSMB4, PSMB5, PSMB6, PSMB7, PSMC1, PSMC2, PSMC3, PSMC4, PSMC5, PSMC6, PSMD1, PSMD11, PSMD12, PSMD13, PSMD14, PSMD2, PSMD3, PSMD4, PSMD6, PSMD8, PSME1, PSME2, PSME3, PSPC1, PTBP1, PTBP3, PTCD3, PTDSS1, PTGES3, PTPMT1, PTPN6, PUF60, PUM1, PUM3, PURB, PWP2, RAB10, RAB18, RAB1B, RAB21, RAB35, RAB5A, RAB5B, RAB5C, RAB6A, RAB7A, RAB8A, RABL3, RAC2, RACK1, RAD21, RAE1, RALY, RAN, RANBP1, RANBP2, RANBP9, RANGAP1, RAP1B, RAP1GDS1, RAP2B, RARS1, RARS2, RASAL3, RAVER1, RBBP4, RBBP5, RBCK1, RBM10, RBM15, RBM17, RBM19, RBM25, RBM39, RBM4, RBM45, RBM5, RBM6, RBM7, RBM8A, RBMX, RBMX2, RCC1, RCC2, RCL1, RCOR1, RCOR3, RDH11, RDH13, RELA, REXO4, RFC1, RFC2, RFC3, RFC4, RFTN1, RHOA, RHOF, RHOG, RHOH, RHOT1, RIBC1, RIC8A, RIOK2, RLF, RMDN3, RNF2, RNF213, RNF6, RNGTT, RNH1, RNPS1, RP9, RPA1, RPA2, RPA3, RPAP1, RPF1, RPF2, RPL10, RPL10A, RPL11, RPL12, RPL13, RPL13A, RPL14, RPL15, RPL17, RPL18, RPL18A, RPL19, RPL21, RPL22, RPL23, RPL23A, RPL24, RPL26, RPL27, RPL27A, RPL28, RPL29, RPL3, RPL30, RPL31, RPL32, RPL34, RPL35, RPL35A, RPL36, RPL37A, RPL4, RPL5, RPL6, RPL7, RPL7A, RPL7L1, RPL8, RPL9, RPLP0, RPLP1, RPLP2, RPN1, RPN2, RPRD1B, RPS10, RPS11, RPS12, RPS13, RPS14, RPS15, RPS15A, RPS16, RPS17, RPS18, RPS19, RPS2, RPS20, RPS21, RPS23, RPS24, RPS25, RPS26, RPS27, RPS27A, RPS28, RPS3, RPS3A, RPS4X, RPS5, RPS6, RPS6KA3, RPS7, RPS8, RPS9, RPSA, RRM1, RRP1, RRP15, RRP1B, RRP7A, RRP8, RRP9, RRS1, RSF1, RSL1D1, RSL24D1, RSRC1, RSRC2, RSU1, RTCB, RTRAF, RUVBL1, RUVBL2, S100A11, SAAL1, SACM1L, SAE1, SAFB, SAFB2, SAMM50, SAP18, SAP30BP, SAR1A, SART1, SART3, SCAF1, SCO1, SCO2, SDF2L1, SDHA, SEC13, SEC22B, SEC23A, SEC23B, SEC24C, SEC31A, SEC61A1, SEC61G, SEH1L, SENP1, SENP3, SERBP1, SERPINC1, SERPINH1, SET, SETX, SF1, SF3A2, SF3A3, SF3B1, SF3B3, SF3B4, SF3B5, SF3B6, SFN, SFPQ, SFXN1, SGTA, SH3BP1, SHMT2, SIN3A, SIPA1L1, SIT1, SKP1, SLC16A1, SLC1A5, SLC25A1, SLC25A10, SLC25A11, SLC25A12, SLC25A13, SLC25A17, SLC25A19, SLC25A22, SLC25A24, SLC25A3, SLC25A40, SLC25A5, SLC25A53, SLC25A6, SLC30A5, SLC3A2, SLCO4A1, SLFN5, SLTM, SLU7, SLX9, SMARCA2, SMARCA4, SMARCA5, SMARCAD1, SMARCC1, SMARCD1, SMARCD2, SMARCE1, SMC2, SMC6, SMCHD1, SMPD4, SMU1, SMYD3, SND1, SNRNP200, SNRNP40, SNRNP70, SNRPA, SNRPA1, SNRPB2, SNRPC, SNRPD1, SNRPD2, SNRPD3, SNRPE, SNRPF, SNRPN, SNU13, SOSTDC1, SP100, SPAG5, SPATA31E1, SPC25, SPDL1, SPEN, SPRR1A, SPRR1B, SPRR2D, SPRY1, SPRYD4, SPTAN1, SPTBN1, SQSTM1, SRP19, SRP68, SRP72, SRPK1, SRPRB, SRRM1, SRRT, SRSF1, SRSF10, SRSF2, SRSF3, SRSF4, SRSF5, SRSF6, SRSF7, SRSF9, SSB, SSBP1, SSR1, SSR4, SSRP1, ST13, STAG2, STAT3, STAT5A, STAT5B, STAU1, STAU2, STIM1, STIP1, STK10, STK26, STK39, STOML2, STRAP, STRBP, STRN3, STT3A, STT3B, SUB1, SUCLA2, SUCLG1, SUCLG2, SUGP2, SUMF2, SUMO2, SUN1, SUN2, SUPT16H, SUPT5H, SURF4, SURF6, SUV39H1, SUZ12, SV2A, SYMPK, SYNCRIP, SYNRG, TAF15, TAF6, TAF9, TAGLN2, TALDO1, TARBP2, TARDBP, TARS1, TARS2, TASOR, TBC1D10A, TBC1D10C, TBC1D15, TBC1D5, TBCB, TBCD, TBK1, TBL1XR1, TBL2, TBL3, TCERG1, TCP1, TECR, TELO2, TENT2, TERF2, TERF2IP, TEX10, TF, TFAM, TFCP2, TFPT, TFRC, TGM1, TGM3, THADA, THOC2, THOC5, THOC6, TIA1, TIAL1, TIMM21, TIMM23, TIMM44, TIMM50, TKT, TLCD3A, TLN1, TMEM109, TMEM120A, TMEM126A, TMEM33, TMOD3, TMPO, TMX1, TNIP1, TNPO1, TNPO3, TOMM20, TOMM22, TOMM40, TOMM7, TOMM70, TONSL, TOP1, TOP2A, TOP2B, TOP3A, TOR1AIP1, TP53, TPI1, TPM3, TPR, TRA2A, TRA2B, TRAF3IP3, TRAFD1, TRAP1, TRIM21, TRIM27, TRIM28, TRIM37, TRIP12, TRIP13, TRIR, TRMT1L, TRRAP, TSG101, TSR1, TTI1, TTLL12, TUBA1A, TUBA1C, TUBA4A, TUBAL3, TUBB, TUBB2A, TUBB6, TUBG1, TUBGCP2, TUBGCP3, TUFM, TXN, TXNDC5, TXNL1, TYSND1, U2AF1, U2AF2, U2SURP, UBA1, UBA5, UBA52, UBA6, UBAC1, UBAP2L, UBE2L3, UBE2M, UBE3C, UBL4A, UBL5, UBQLN4, UBR4, UBR7, UFL1, UGGT1, UHRF1, UHRF2, UNC45A, UPF1, UQCRC1, UQCRC2, URB1, URB2, USP11, USP14, USP15, USP19, USP39, USP4, USP5, USP7, USP9X, UTP15, UTP20, UTP23, UTP25, UTP3, VAPA, VARS1, VAV1, VAV3, VCP, VDAC1, VDAC2, VDAC3, VIM, VKORC1, VPS26B, VPS28, VPS29, VPS35, VPS37B, VPS4B, VRK1, WAPL, WBP11, WDCP, WDR1, WDR12, WDR18, WDR24, WDR3, WDR43, WDR45, WDR46, WDR48, WDR5, WDR59, WDR62, WDR75, WDR76, WDR77, WRAP73, WT1, WTAP, XPO1, XPO5, XPO7, XPOT, XRCC5, XRCC6, XRN1, XRN2, YARS1, YARS2, YBX1, YIPF5, YME1L1, YTHDC1, YTHDF1, YTHDF2, YTHDF3, YWHAB, YWHAE, YWHAG, YWHAH, YWHAQ, YWHAZ, YY1, ZAP70, ZBTB39, ZC3H11A, ZC3H13, ZC3H14, ZC3H18, ZC3HAV1, ZCCHC10, ZCCHC8, ZHX2, ZKSCAN3, ZMPSTE24, ZMYM3, ZMYM4, ZMYND8, ZNF20, ZNF280C, ZNF281, ZNF512, ZNF574, ZNF638, ZNF687, ZW10, ZYG11B
